Paper: PMC13663543
Gene lists read by software from the paper's tables and supplementary files (Rummagene). Names were converted to human gene symbols, whatever the organism studied; row order is not kept.

Column: v1.xml-Table_2-Gene_Name
Genes (84): ISM2 OTUB1 VGF TMEM59L VSIG4 PFN2 CFL1 EPB41L1 HSP90AA1 RELN YWHAG CCK MAP2 ATP5IF1 TUBA4A TXN MANSC1 UCHL1 ADD1 PDYN OXT SST NEFL WDR1 SGIP1 INAFM1 DBI CYCS DYNLL2 PEBP1 ENO2 CRKL SYN1 CHI3L1 YWHAH ALB MAP6 PPIC PCP4 TKT ALDOC CALM2 FAM3C ST14 SNCB CKB PABPC1L YWHAE PALM CNRIP1 RTN1 DYNC1I1 PRRT3 TOM1L2 CCL23 GAP43 LGALS1 ITIH4 MAP1B ATOX1 NPTX1 SH3BGRL3 STIP1 CSPG5 GDI1 IGSF8 PCSK1N STMN1 PGAM2 RARRES2 MAPT ARSA YWHAZ LGALSL C1QA NEDD8 PCSK1 TXNDC17 PGAM1 FGFR1 TNFRSF21 AJAP1 PTPRN TREM2

Column: v1.xml-Table_3-Protein_Name
Genes (39): LBP IGFBP5 PDGFRB SMPDL3A CYTL1 CLCA4 CFP FETUB COMP FGL2 REG3A HBQ1 GTF3C5 KNG1 APOE BST1 ADIPOQ SAA1 CDH17 PSMA7 CDH1 TGFBI SPINT1 CD44 MFAP5 CSN2 ITIH4 IGH IGFBP2 HP VIM KRT36 COL1A1 CDH5 CYCS SPP2 IGFBP7 MGAM2 CNMD
